Paper: PMC11304784
Source: Rummagene, which extracts columns of genes from supplementary tables. Genes are given as human symbols even where the study used another organism, and not in the table's order.

Column: 13287_2024_3858_MOESM1_ESM.docx-1-mRNA
Genes (18): SOX2 BMP4 IGF2 WNT5A POU5F1 EOMES DNMT3A TBXT NANOG LIN28A KLF17 ZIC2 IL6R SNAI2 SALL2 KLF4 BMP2 SRC
